Gene lists read by software from the paper's tables and supplementary files (Rummagene). Names were converted to human gene symbols, whatever the organism studied; row order is not kept.

Genes (19): RPS28, HTR1E, RPS25, FAU, RPS16, PSMD1, RPS15, RPS21, RPS27, RPS24, RPS29, RPS23, RPS5, RPS26, RPS18, RPS19, RPS17, RPS20, RPS13
Column: 12966_2022_1303_MOESM2_ESM.docx-0-S37
Caption: Ovid, and PsycINFO and SPORTDiscus within EBSCOhost were searched on 4th and 5th June **2**  Additional file 2. Electronic database search strings. – This document details the search string run in Medline, PsycINFO and SPORTDiscuss

Paper: PMC9284804
